Gene lists read by software from the paper's tables and supplementary files (Rummagene). Names were converted to human gene symbols, whatever the organism studied; row order is not kept.

Genes (23): ATE1, BCCIP, C10orf90, CCP110, DNAH3, FGFR2, IL21R, ITGAL, KCTD13, KIF22, MAPK3, MCMBP, NSMCE1, NSMCE4A, NUPR1, PALB2, PLK1, PPP4C, SLX1B, SMG1, SYT17, TAOK2, TGFB1I1
Column: nihms-1711917.nxml--Human
Caption: a coding non-synonymous SNP or 3 orthologous to any genes associated with breast neoplasm (**Table 2**)  Candidate genes within Suprmam1 interval.Genes were identified based on 1) GO term 2) having coding non-synonymous SNP variation 3) having orthologous causal variant to breast neoplasmNUPR1MAPK3C10orf90PLK1TAOK2NSMCE1NSMCE4AKIF22SLX1BBCCIPSMG1MCMBPKCTD13PALB2PPP4CFGFR2ATE1SYT17CCP110IL21RDNAH3TGFB1I1ITGAL

Paper: PMC8349885
